Gene lists read by software from the paper's tables and supplementary files (Rummagene). Names were converted to human gene symbols, whatever the organism studied; row order is not kept.

Genes (16): DLX5, DPPA2, DPPA4, GAPDH, GBX2, GDF3, MSX1, NANOG, NOTCH1, OTX2, PAX3, SALL4, SOX10, SOX2, TERT, ZFP42
Column: cells-09-02422.nxml--Primers_for_RT-PCR
Caption: for RT-PCR and real-time PCR primers (synthesized by Sigma-Aldrich, Munich, Germany) are shown in **Table 1**  Primer sequencesGeneOCT4ANANOGZFP42GDF3DPPA2DPPA4SALL4TERTSOX2NESTINNOTCH1OTX2GAPDHPrimers for real-time qPCRGBX2PAX3MSX1DLX5SOX10SNAi118SPCR primers for detection of the T7-VEE-OKS-iM-iTomato plasmid DNAVEE_OKSiM_F1: CAC CAC TCT GGG CTC TCC CAT GVEE_OKSiM_R1: GTC CAG GTC CAG GAG ATC GTT G 388

Paper: PMC7694496
